Gene lists read by software from the paper's tables and supplementary files (Rummagene). Names were converted to human gene symbols, whatever the organism studied; row order is not kept.

Genes (196): GOT2 TIMM23 HSP90B1 CTSA PCNA EPRS1 PCYOX1 EEF1A1 ALDH2 CCT3 FUBP1 SGPL1 KRT27 LGALS1 MCM3 SYNCRIP RPLP0 ATP5MF-PTCD1 RAB7A DOCK7 LRPPRC EEF1D RAB18 SLC25A11 HSPA9 LIPA G6PD VDAC3 TUBB MCM5 AGPS PPT1 FLNA RPLP2 NPC2 MDH2 GNAS ERP29 RACK1 TCP1 RPS8 NDUFB7 RRBP1 TPM3 TIMM17A TOMM40 TMED10 DDX3X PDIA4 CYB5B GOLM1 EPDR1 CLU GLA AKR1B10 RPL7 HLA-C RAB11B YWHAZ HSD17B4 NENF DLD RPL7A S100A14 TMPO VDAC2 TMEM126A TMX1 PGD KRT18 RPLP1 GNS PDIA3 EEF1G SPTLC1 PGAM5 CHCHD3 ANXA2 HACD3 TUBA1C PON3 AIFM1 KRT84 PON2 CALM2 HSD17B10 HEXA SCAMP3 COA3 YWHAE HMOX2 SCPEP1 SRSF2 CCT2 CKAP4 SRRM1 BASP1 MUC5B HIGD1A KRT71 SLC25A6 ETFA VIM HSPD1 HNRNPA2B1 RPL6 UQCRC1 PRDX1 PSME3 ITGB1 SLC3A2 NPM1 TOMM22 NUCB1 SFXN1 KRT2 VDAC1 CTSL AGR2 ATP2B1 COX7A2 TIMM10 YBX1 KTN1 MARCKS ATP5F1C GLUD1 RBM39 RPL22 COX5A GAA TMED9 CTSD LDHA LGALS3BP CALR S100A10 PHB1 CALU PPIB C1QBP PSMB2 TIMM50 ATL3 CFL1 TOMM70 KRT7 MAP1B ATP1A1 RPL23A PSAP TM9SF2 PDHB HSPA5 NAP1L1 ATP2A2 RPL18 STOM RPS12 PLD3 TXN HM13 KRT76 HSPA1B DDX17 SLC25A5 CTSZ SLC25A10 SQOR KPRP DYNC1H1 ABHD10 HNRNPU NUCLEOLIN DLST PRKCSH UQCRC2 SLC25A3 ACTBL2 SRPRB DIABLO PRDX3 HAL NCLN STOML2 ALDH3A1 RTN4 RPS3 AKR1C2 HSPA8 LASP1 P4HB ESYT1 TFRC SLC12A2 CTSC
Column: oc2c01325_si_002.xlsx-Sheet2-Unnamed_5; oc2c01325_si_002.xlsx-Sheet2-Unnamed_22
Caption: oc2c01325_si_002.xlsx

Genes (176): ERP29 HEXA HAL SLC12A2 AKR1B10 HSPA9 CLU PPIB CKAP4 CTSL COX5A NPM1 KRT76 HIGD1A SPTLC1 EEF1G RAB11B HSD17B4 DYNC1H1 ATP5MF-PTCD1 TIMM10 VDAC1 GLA SFXN1 CCT3 BASP1 RPS3 CCT2 TM9SF2 MCM5 HM13 CYB5B LGALS1 FLNA PON3 VDAC2 EEF1A1 SLC25A5 RPLP1 TMED9 GAA RPLP0 ABHD10 NUCLEOLIN HNRNPU G6PD S100A10 RBM39 RPL23A FUBP1 NUCB1 PGAM5 NAP1L1 CTSD TMEM126A S100A14 RPL22 AGR2 TMX1 PHB1 HSPA8 TIMM50 TFRC RAB7A KRT7 PCYOX1 C1QBP STOM DLST TUBA1C ATL3 ATP1A1 CFL1 SRSF2 PSMB2 RPL6 KRT18 ETFA ITGB1 CTSZ GLUD1 NDUFB7 CHCHD3 GOT2 COA3 YWHAZ DDX3X DOCK7 HSPD1 COX7A2 KRT71 GNS PON2 NENF AGPS STOML2 LIPA PDIA4 PCNA PSAP UQCRC1 PPT1 NPC2 TMPO MDH2 TOMM40 HSP90B1 TOMM70 SCPEP1 CALM2 RPLP2 ACTBL2 NCLN MAP1B GOLM1 PRDX3 KRT84 MUC5B DDX17 TOMM22 HSPA5 YBX1 PRDX1 CTSA PDIA3 TXN CALR HNRNPA2B1 SYNCRIP LGALS3BP AKR1C2 DLD ATP5F1C RPL7 KPRP TIMM17A SLC3A2 LASP1 HACD3 EPDR1 RACK1 CTSC KRT2 RPS12 MARCKS RPL18 DIABLO AIFM1 RPS8 RRBP1 ALDH3A1 PLD3 TIMM23 EPRS1 P4HB SLC25A6 KRT27 ALDH2 KTN1 SGPL1 SRPRB SQOR TMED10 SLC25A3 ATP2A2 VIM RAB18 LRPPRC TCP1 PRKCSH HSD17B10 PDHB UQCRC2 PGD ANXA2 GNAS
Column: oc2c01325_si_002.xlsx-Sheet2-Unnamed_21
Caption: oc2c01325_si_002.xlsx

Paper: PMC10214525
